Paper: PMC5073889
Gene lists read by software from the paper's tables and supplementary files (Rummagene). Names were converted to human gene symbols, whatever the organism studied; row order is not kept.

Column: 13059_2016_1070_MOESM1_ESM.xlsx-Table_S2-Unnamed_1
Genes (257): MYL9 FAM43A THEMIS ALPK3 PODN MTUS1 SNX22 FCRL2 DOCK6 COL3A1 ANGPTL2 SHANK3 KLRD1 FLT4 ABHD5 CXCR1 ARHGEF15 ALPL FLT3LG KIR3DS1 PARVA PHOSPHO1 BANK1 KIR3DL1 GPR4 PDGFRB CEMIP SIRPG ABTB1 CREB3L1 FGD5 PLXNA2 LDB2 NOX4 FBLN1 DEPP1 CD248 TECPR2 ABCB4 CR2 GREM2 ARHGAP26 STEAP4 TLE3 SNCA CD160 CD79A HSPB6 CDH5 CD1E GNLY SH3D19 DHX34 ELK3 PTGDR PLIN5 MFGE8 LPAR1 CD28 KRTAP1-5 SLC25A37 PPP1R3C DOCK5 DTX1 COPZ2 TMEM255B MMRN2 KDR RGMB EFEMP2 ORM1 ENG CD79B RASIP1 EGFL7 FAM124B FCRLA PLA2G7 CD6 REPS2 PRRX2 RGS3 SKAP2 RAMP2 NPL FZD4 LOX HSPB7 COL6A2 NATD1 SOX18 CYP4F3 CSF3R IGK PTPRB FCAR BCL6B EMCN LRRN4CL THY1 KLRC4 TEK TGM3 ADGRF5 TFEC DOCK9 FBLN5 RALGPS2 PBX4 TRAT1 SHROOM4 CD19 MASP1 FCGR3B CD22 KCNJ15 CAVIN2 CLEC10A SLC26A8 FRY SVEP1 HOXD1 PAMR1 KLRC3 EOMES CMTM2 MTSS2 HAL KLHL4 TIE1 GLT8D2 BEST1 C1R TFPI PLXNC1 LRG1 ELN CD1B EXOC6 KIR2DL3 FIBIN TNFRSF10C CLEC7A ADGRL4 KLHL14 CCDC80 PLAC9 ESM1 ACVRL1 CPNE5 FCRL5 CTLA4 BTNL8 DGAT2 VASN BMP6 COL1A1 CEACAM3 EPHB4 PAX5 TXNRD2 TGFBR2 PEAR1 ANGPT2 TEAD2 SOX17 FGFBP2 TGM2 MMRN1 DCN SEMA3F CLDN5 CD1A HYAL2 ICOS SHE ADAMTS2 MYCT1 KYNU ADAP2 ESAM KIF13A HHIP EDN1 ECSCR FPR3 NCR1 CA4 CLEC14A MEGF9 GREM1 VEPH1 MXRA8 PROK2 FCRL3 C1S VGLL3 ERG LRRC4 EFEMP1 CD5 RASSF4 IGLL5 ROBO4 PALMD CCN4 MAL IRAK3 COL12A1 TAGLN MS4A1 SCARF2 DIPK1B NHSL2 STC2 ELAPOR2 CXCR2 RHOB SORBS2 DIPK2B IGFBP5 CD8A TMEM119 APLN BMX EBF1 KIR2DL4 CSF1R ITGA11 ADAMTS18 CNTN3 PDGFRA PRR16 PCDH18 TNFRSF11B CKAP2 STAP1 GNG11 KIR2DL1 SOX7 PI3 TNFRSF25 VWF CLIC2 FPR1 FCRL1 CNN1 SLC12A6 PLXNA3 VPREB3 RHOJ HECW2 CD3G PGF SH2D1B CD3D COL6A1
